Paper: PMC5966365
Gene lists read by software from the paper's tables and supplementary files (Rummagene). Names were converted to human gene symbols, whatever the organism studied; row order is not kept.

Column: 41388_2018_135_MOESM10_ESM.xls-MB002_JQ1PHA_down_X_GTML_JQ1PHA-Genes_downregulated_in_MB002-JQ1_Milciclib-6h_GTML-JQ1_Milciclib-6h_GTML-DOX-6h
Caption: genes commonly upregulated (Fig. 4h) and 71 genes commonly downregulated (Fig. 4i, Supplementary Table **2b**)  Supplementary table 2b
Genes (70): IL17D PPRC1 NR2C2AP PROK2 HKDC1 XYLT2 LRFN4 RAI1 SLC6A9 LRATD2 PIGW SLC43A1 LRP3 FAM174B SLC35C1 RFTN1 TEAD3 PRR7 AMPD3 PIEZO1 MANEAL BAHD1 ABLIM3 ECE2 CLIP4 CNNM1 ZDHHC23 PPP2R2D ABI3 PCOLCE2 ZCCHC3 OSBP2 JAG2 GDF15 MTSS2 KLHL42 GNE LPAR2 SLC29A2 DLG5 DDX18 PELP1 GLT1D1 BEND3 USP2 EPHB4 RGS19 KCTD15 MVB12B PEX12 AMIGO1 NALF2 TFAP4 PPARGC1B CASKIN2 DDX51 IRF2BPL DRD4 BHLHE40 PER3 SH2D5 UTP25 OSR2 GPR27 BMP7 TBKBP1 SLC25A22 KBTBD11 SMCO4 CPLX3
